Paper: PMC9946261 (part 2 of 4)
Gene lists read by software from the paper's tables and supplementary files (Rummagene). Names were converted to human gene symbols, whatever the organism studied; row order is not kept.

Column: pone.0281182.s012.xlsx-p_0_05_1_FPR_Log2_2-Unnamed_0
Caption: (n = 3) and White patients (n = 9) were identified for 238 genes (**S2 File**)  Gene comparison between non-tumor tissue from Black and White patients.(XLSX)  Click here for additional data file
Genes (66): DIAPH3, FCN2, PSG8, C11orf91, PLSCR2, SLC4A1, GPN3, PDRG1, CDT1, ISCA2, MDGA2, MUL1, WDHD1, TEKTL1, TFR2, LRRC20, CIB4, ADRA1D, KIF11, HHIP, BLOC1S2, PGLYRP1, SGTB, TK1, GABRA5, HOXB5, SLC1A6, THAP10, CPA6, HAUS8, FXYD3, ABCC12, AMY1A, UBQLN3, RLBP1, DDN, RPUSD2, PSG1, CCIN, BCHE, CDH3, RAMP2, SLC25A48, ZP3, ZNF534, SMC2, CXCL11, TACR2, ARTN, PIGB, TCTA, CDH15, OXLD1, HBD, F7, PSG3, CITED1, TBX22, CRHR2, SMIM29, RFESD, ALOXE3, ZNF556, AMY2B, ATP12A, DYNLRB2

Column: pone.0281182.s012.xlsx-p_0_05_1_FPR_Log2_5-Unnamed_0
Caption: (n = 3) and White patients (n = 9) were identified for 238 genes (**S2 File**)  Gene comparison between non-tumor tissue from Black and White patients.(XLSX)  Click here for additional data file
Genes (5): DDN, SLC1A6, ZNF534, ATP12A, TBX22

Column: pone.0281182.s015.xlsx-p_0_05_1_FPR_Log2_2-Unnamed_0
Caption: to the pancreatic non-tumor tissue profiles for White patients (S4 File) and Black patients (**S5 File**)  Gene comparison between non-tumor and tumor tissues from Black patients.(XLSX)  Click here for additional data file
Genes (2425): DRAM2, DOCK9, CTRB1, ANGPTL3, LRRC49, YWHAZ, SLX1A, UBTD1, UGCG, RDH14, LRRCC1, SGPP2, CYB561A3, SP3, GPI, RIMS3, H3C1, EIF3CL, ARHGEF12, ATP5MC3, HLA-DQB1, AP4E1, P2RY13, CEP15, AP1M2, ALDOC, FBXO5, CDC50A, PIGK, MYOF, TTI2, DOLK, TTYH3, APH1B, KIRREL2, GLIPR1L2, PCDHA2, KLK5, CLDN23, PDIA3, PPIC, INIP, FCF1, EI24, TWF2, TK1, ENPP2, CD109, FBXW12, THAP10, TMBIM4, HMGCS1, C5orf24, PSMG2, GNPDA2, KNDC1, MCTS1, FERMT1, ARSI, CCNG2, KCTD16, ERP27, CCDC170, PEX13, LTBP1, LYPLA1, FUNDC1, RAB6B, TPI1, AMN1, TMEM41A, HMGB3, GDE1, C3orf38, GPX4, RAD51AP1, BST1, CMPK1, COQ2, HSD17B13, DHRS7B, PRR16, SKAP2, SEZ6L2, CD47, EMC10, DUSP28, SFT2D2, IL13RA1, CASP2, HMGCL, DPP3, ZBTB7C, ANTKMT, NT5E, LIG4, KCNK6, C1QBP, TMBIM6, COX6B1, TFPI, RAN, TMEM41B, NCAPD2, ATXN7L2, ALG10, ALKBH2, LRRC34, NCEH1, PKP3, LMBRD2, F2RL1, BCAP31, HS2ST1, ALG8, WDHD1, EMB, MRPL30, TSPAN31, TPM4, TTC1, ZBTB1, RPA2, NTAQ1, GAREM2, TXNRD1, SLAMF7, GRPR, CDKN2AIP, RRM2B, GRAMD2B, ITPRIPL2, ZMPSTE24, PECR, PTPRO, CAPRIN1, FN1, RIMS1, AMY2B, FAM151A, IL18R1, CLPS, IGFBP7, TRAF3IP2, IRS1, SRC, ARPC2, OPN3, AGPAT2, CIAO2A, NCAPG2, HAUS1, CTHRC1, DDR1, ZDHHC20, LRRC15, MON1B, MRPL13, P4HA1, DNASE1, AP1S1, TREH, RPLP1, NMB, ECHS1, SLC35D4, SERINC2, MYO7B, PPCS, PARD6B, CCDC85B, CD164, TIPE1, KCTD5, ACER3, ATP6V1E1, RUVBL1, ARK2C, TGFB1, PRSS2, ZBTB6, CS, SLC35E3, ALG11, IFITM3, SERINC5, BPNT1, TAX1BP3, FAM241A, CA3, SLC35A3, KIF20B, TMEM42, COX5B, MRPS35, SPINT2, ACP5, TXN, LAMB1, RDH11, UHMK1, DPYSL2, LRPPRC, DESI2, TMPO, SMUG1, EFNB2, PITHD1, RNF39, KBTBD11, QNG1, CHRNA5, NDUFAB1, DUS4L, IL17RD, C1GALT1, SERTAD2, GGT5, GFUS, XRCC5, C1D, PCNA, SDK2, MTX1, CALM3, TDP2, SSX2IP, MUL1, ADGRB2, PAICS, PLEKHB2, YDJC, AFAP1, TMEM126B, DPY30, ABCC12, GPBAR1, HOPX, NUDT19, POU2AF1, EIF5AL1, AACS, MDGA2, CHMP2B, BZW1, CXCR4, MAPK6, C4A, CENPH, NDC1, AFM, DSEL, RNASEL, LPCAT2, LHFPL5, SLC1A5, LCK, ENO2, BMI1, DNAJC22, CFI, MRPL33, BTBD1, NXF2, NDUFA1, C1QL3, SPATS2L, ANAPC11, EPHB4, SF3B6, HPSE, IHO1, CTDSPL, KCTD6, GSR, MDH1, SGTB, AGPAT5, SLC39A1, C2, DDA1, BAG5, FIGNL1, ATMIN, RP2, SEMA7A, MBNL3, ARRDC5, HOXD9, TSLIG3A, TREX1, FAAP20, SLC35A1, HSD17B12, LBH, MS4A14, S100A14, BANF2, CPA2, PTPRC, RPS6KA1, GADD45GIP1, MRPL36, AP5S1, PUS3, CES2, VMA21, FEN1, DAZAP2, BAIAP2L1, NR1I3, CD1D, MRPL1, ANG, FXYD3, CLCN5, CHRFAM7A, ABHD6, UQCC6, ARL6IP1, TIPRL, ANTXR2, CACYBP, BMF, SHISA2, DDX28, XRCC2, IDI1, RAB14, KLHDC3, LINS1, PTPN7, MRPS30, YIPF1, HIGD2A, S100A6, GBP3, C1QTNF5, CENPB, CRACD, DEGS2, ZBED5, SH3BGRL3, ARV1, SLX1B, PLD4, HERC6, NAV3, RIMOC1, FXYD6-FXYD2, TMEM177, LYSET, MCM4, ANPEP, PGGT1B, SOCS6, TMEM176A, SGO2, CCNE2, RHNO1, FUT4, RTKN2, MET, MOB3B, ORMDL2, TMEM160, CYSTM1, EPS8, KCNN4, NTHL1, BORCS6, ORAI1, SLC50A1, OR2A7, MICB, DBI, PAQR8, COX8A, COLGALT1, SNRPE, CLPSL1, TMEM60, MAP1LC3B2, ATP6AP1, ELOVL7, ADGRG1, ADORA3, TJP3, KCND2, PCDH18, KLHL11, AQP8, SLC17A5, HNRNPAB, COXFA4L3, TAGLN2, RAB11A, MTCH2, B4GALT4, IFI27L1, FA2H, POMP, PLA2G7, LXN, NDUFA2, HYPK, ACOT4, CZIB, GAPDH, ZNF574, PDCD6, MYH14, ISG15, UGT1A10, MREG, CLIC2, GAS2, THAP11, ABHD13, DPH3, KIT, GINS2, SLC35F6, DCLRE1B, LAMTOR3, CTSC, LIMK1, HAVCR2, GPR153, DENND10, ZCCHC3, AMMECR1, EMC7, GFPT1, PPARG, MRPL44, FKBP7, CD48, ACBD5, DAG1, MISP, CMBL, SPX, TCAIM, SULF2, TNFSF10, VIPR2, PAK2, BORCS7, ZNF639, BMPR2, GSS, CYP27A1, IGSF6, STMP1, GET3, MGST3, SLC30A5, PTPN20, NUP205, UBE2D1, CCT5, MPST, CD46, TMEM72, SEPHS2, MIMS2, POC1B, CASP1, ALB, KREMEN1, PNMA2, PNPO, RNF187, CLDN14, SCAMP3, SPCS1, ARL6IP5, CFL1, RALBP1, CTRL, RCN2, SLAMF8, GNAT2, C2orf81, IFT22, ACTR3, TNFRSF10B, C5orf15, CYP2R1, AP5M1, MEX3D, PODXL2, DPM3, B3GNT5, GPR160, KIAA1143, MZT2A, SLCO1C1, COPS6, PSMD4, LIPA, NUTF2, DOK1, TRAK1, KRTCAP3, SYPL1, VCX, RNASEK, PAIP1, PAK1IP1, CHST4, CRP, SNRPB2, DR1, AHR, PIANP, TMEM218, RABAC1, BLOC1S4, RALA, CD27, FPR3, HHLA2, GAS2L3, FADS2, ABHD10, COL10A1, MRGPRX3, HLA-DPB1, ARL3, CDC7, ETHE1, GCLM, CRIPT, SAMD1, ABRACL, SLC49A3, TCEANC2, G6PC3, CACNA2D4, DNAL1, DCPH1, JAGN1, VANGL1, TTC39B, ACSL3, SERP2, PLCD3, SCCPDH, ANKRD61, ACP1, ZNF534, FAM111A, GPD1, TP53I3, FAHD1, TICRR, SCPEP1, CENPE, GEN1, NCOA4, TRMT61B, DYRK2, RNF139, PDCD6IP, IER3IP1, FAR2, VDR, PKD1, PRDX5, PARS2, PIP4K2C, ALDOA, CRB3, CBX8, GLIPR1, ALDH3A1, N4BP3, DHCR7, TFEC, SLC16A12, SYS1, CACNB3, YBEY, CTNNB1, METTL13, BCL7C, SPIN2B, CETN3, CIITA, IGFBP3, CCL22, SOWAHA, IFITM10, TMC7, PIGB, RAB25, PLPP2, STAC3, ZNF672, ZNF428, TMEM62, ALDH2, ATP11A, NIPA1, TMEM208, HSPB1, CARD6, C4BPB, TSFM, VPS13C, CDK4, SPINT1, MDK, GALNT3, PNMA1, ATP11B, ZBTB41, NABP2, POTEE, ANTXR1, H2AZ2, RINL, DBR1, PTPRH, SLC16A13, M6PR, CASP6, CNEP1R1, ULBP3, ROMO1, FAM86B2, CLIC6, SNX16, CDS1, ITGB5, ZDHHC9, PIGX, PRRG4, ALG10B, TBL1XR1, AP3M2, CD244, TUBA1B, RECQL, PCGF5, COX6C, DCTPP1, POGLUT2, ETV1, SPARC, DNAJC13, TTC39A, FANCI, TMEM167A, PYCARD, BTG3, WBP1, SPSB4, TIMM8B, SPRING1, HMGCR, TREM2, KRT8, H2BC5, DUSP7, BTN3A2, ADAMTS12, NSMCE1, CORO1B, GPX8, ARHGAP19, CDYL2, CPA1, ARLN, SNRPG, POLR2C, OLFM4, TSPAN13, NELL2, APRT, PDRG1, NKIRAS2, ZNF414, SCAND1, PLEKHF2, RETSAT, RIOX1, COMMD6, MT1H, CRYM, LTB, TNFRSF4, MSR1, TIAM1, KNL1, PLS1, MFNG, PSMA2, IL27RA, PPP2CA, PTGES3, SINHCAF, CDC42, MALL, BSG, KRT18, KDELR1, MINPP1, PLS3, HSD11B1L, PRDX1, PIGV, S100A16, TRIQK, FDFT1, EHF, SELENOT, TIMMDC1, CD180, VNN1, SDCBP, BMAL2, ATP6AP2, NUDT1, RAB18, CNIH4, RAB42, TMEM140, LRP12, LAMTOR1, MFSD1, CTDNEP1, LSR, CD151, LAP3, ILDR2, TMEM81, TRMT112, MRPS16, PRXL2A, HLA-DMB, GRAMD2A, LRRC8B, PLK4, GAL3ST4, MORN3, VSIG2, ACSL4, NDUFC1, OASL, KRT23, CHMP1A, ACOT7, CPB1, RB1, TCTN2, GLMP, FCER1G, FAS, DNAJB7, BIRC3, SMPD1, TMEM144, SPATA18, BZW2, PIK3CA, FBN1, RHOF, NDUFB6, CEACAM6, TMEM132A, CALM2, SELENOW, MMP11, NFE2L3, DGKH, DYNC2I2, ZDHHC24, KRT7, MOCS3, STBD1, MICU2, PABPC1, SLC12A2, ASB13, E2F3, GAP43, CEP41, LGALS3, RPP25L, LRIG3, SERPINH1, ZP3, EIF6, H4C1, CERS6, CNIH1, LCTL, UBD, CYB5R1, OCIAD2, TMEM200A, FOXF1, HLA-B, MED7, TSPAN3, TMEFF2, SFRP2, COX6A1, PABPC3, CCNI2, PLA2G1B, ADCK2, TBK1, CCND3, NDUFB1, CAPZB, TMEM167B, GPR137B, ARPC5, NIPAL2, HEBP2, RNF145, RAB22A, TSPO, DTX4, POTEC, CENPO, ANKRD50, PGLS, CDC42SE2, MFGE8, SLCO5A1, CLIC5, SERINC3, COX14, CORIN, NOS2, GLO1, SIAE, MPZL1, ISLR, ARF6, WDCP, DEGS1, C1GALT1C1, LIPH, NKG7, RPL17-C18orf32, SLC71A1, GCSH, DNAJC10, BMP4, VWA2, ADAMTS6, PEX2, CUZD1, DCK, B4GALT5, DENND4C, LAPTM4A, ITGA1, RNF26, BRI3BP, BRF2, LLGL1, PSMB4, SERPINI2, ZDHHC4, ZNHIT6, SNX5, NDUFA9, CST3, ZG16, C4B_2, CERKL, MGST2, BLM, SMC4, TMEM205, MGAT4B, ITPR3, PURG, THEM6, COA6, RNF24, NUDT5, ITGA6, DCUN1D5, ZNF775, TMEM156, SLC22A31, CD80, TMEM52, CHSY3, MRPL11, PFDN4, PDGFC, EGF, SLC23A3, TRAPPC4, TGDS, CLDN7, HEXA, NIPAL1, EBP, MMD, ABI3, DPEP1, METTL6, TIPE2, NBL1, MDM2, SPTAN1, PIGP, MASP1, CA4, PLCB3, CPNE8, KAZALD1, RAP1B, SLPI, UBE2D2, ITGAM, HAUS8, CHRAC1, DAPP1, MKKS, STEAP2, PPP1R2, TTYH1, COL8A1, PLOD1, METTL18, IL12RB1, AUNIP, JRKL, EIF2AK1, SLC6A20, NT5DC1, IFI35, TMEM54, H2AZ1, INO80C, HPN, CFAP300, LRRC4B, IER5L, USH1C, UGP2, TMEM185A, LBR, RHBDD3, ABHD14B, HSPG2, TMEM35B, ADAMTSL2, NTPCR, ZDHHC3, TMEM176B, PARPBP, B3GNT3, UBLCP1, ALOX5, MITD1, STEAP1, SLC26A2, ATP9A, GPRC5B, POGLUT3, THAP2, GRINA, CELA3A, SKA2, LOX, FABP5, HEXB, HCCS, PRSS3, F11, TOR4A, TPST2, ARFIP1, HHIPL1, ZNF408, IMPA1, RAE1, TMEM204, KBTBD2, CCDC73, ITM2C, TACO1, SPTSSA, INTS2, TMEM229B, SLC52A2, UQCC4, CCDC6, SPON2, TTC9, KDSR, JPT1, LSM7, GSTA2, CARD9, ATP6V0B, SLC1A2, ARHGAP11B, CLDN12, PAQR3, LGALS4, PPIL6, SLC35C1, ABCA2, PRKAG1, CD40LG, ATXN1L, TPSD1, AP2M1, SLFN5, EEF1AKMT1, DUSP19, C2orf72, LOXL1, HEPACAM2, PRCP, FSAF1, ATP5F1E, GLB1, TMEM68, ACTR10, ZNF322, SH3KBP1, PHOSPHO2-KLHL23, PXMP4, RAB20, EIF5A2, MRPL52, JOSD2, IGFN1, UBAP1, HLA-DRB1, ST6GAL1, EIF2AK2, IGFLR1, ADGRV1, LRRC20, NYNRIN, FNDC1, CAPG, RUNX1, TNFRSF11B, ACTR2, SPATA12, RPP30, CLSTN1, GIMAP2, GATB, PTTG1IP, COL1A2, CARMIL1, SLC61A1, MYBL1, ZNF277, PLGLB2, RWDD3, RPP40, SDHC, RTP4, HTATIP2, ZSWIM1, DCLRE1C, CD96, ARPC1B, EPPK1, GPN3, TEDC2, ATOX1, TMC5, IMP3, ARL6IP6, SLC39A5, COL24A1, CLPTM1L, TMEM59, NCKAP1, SGMS2, C1orf162, HNRNPF, PRAG1, CAP1, DHRS7, HNRNPUL2, SFT2D1, SLFNL1, BGN, ATP6V0C, MPEG1, VCPIP1, SLC52A1, HTRA3, HILPDA, ZWILCH, NXF2B, PSMA1, CELA3B, ARHGAP42, MDFI, COTL1, TMCO1, IDI2, FRMD5, GPC4, TOP6BL, ZNF492, MYO1E, ENG, INTS5, PC, PSMD7, UBA3, UNG, GSTM1, CRLS1, MGAT2, UBE2D3, FLVCR2, STIL, PNMA6A, MPC2, HDAC1, NACC1, CIAO2B, TRIM47, RGPD1, LAMP1, ZDHHC7, PSMA4, TNFAIP8L2-SCNM1, SARDH, MCUB, ERO1A, HARBI1, FMOD, APOL4, MARCHF9, ZNF474, DSTN, CCL20, KLB, MPV17L2, NRXN3, FSTL1, DPY19L4, LPGAT1, TMEM126A, TMEM65, CTSV, SUSD1, UBL4A, DHRS13, TMEM209, CPLANE2, SIGLEC7, SMIM29, MCM3, SELENOH, CTRC, CYP2U1, LIN9, ANO1, RAP2B, SLC35D2, STEAP1B, SNRPB, ARHGEF5, CFH, TMOD3, EVPLL, MASP2, PGAM1, SMIM14, CCNA2, NXT2, MRPL15, TRADD, ARHGAP22, COMMD7, PRELID3B, TALDO1, GCNT1, MAT1A, CLTB, KDELR3, ADAM10, LRP1, AKR1B10, HMGN4, VWA1, DDX20, CERS5, GALNT7, LGALS9, ITGB3BP, TLCD5, STAT1, ZNF462, ALDH4A1, CTSB, RAB5IF, ADAM15, SPNS3, MRPL19, ALKBH3, ATP6V1A, PRSS48, SLC41A3, CUL5, ELF4, COX7A2, EXOSC4, MRPS10, CDK7, GJB2, CD4, UQCRQ, DDAH1, TMEM50A, SDC4, C12orf43, TMEM87A, LNPEP, PGAP4, PTPRF, TSPAN15, PIK3IP1, ETV4, SLC38A1, MEX3C, LAPTM4B, STT3B, MRM1, EPCAM, HNMT, GSTP1, METTL4, PDIA2, TMPRSS6, CARM1, TAPBPL, MMP15, CIB2, FBXL14, QPCT, C5orf22, MPDU1, ANKS4B, TIGD2, PRR15, DNTTIP1, SRD5A1, GCAT, CHMP2A, HACD3, RBM43, HIF1A, EEIG2, IGSF21, ICMT, TMED6, DDX60L, TXNDC9, DPY19L1, HPS6, CCR6, RFESD, LAMTOR5, PKM, LAMP2, TNFRSF18, ETV7, LYPLA2, CAPN1, ISCA2, IFITM1, SAMD9, IL10RB, PPP2CB, PARP15, LRRC61, H2AC17, LRRC36, TSN, SCAMP2, ENPP3, TNFRSF21, WDFY4, PRRG1, CSGALNACT2, TMT1B, VAT1, FANCB, PSMG3, LANCL3, ARL5A, OSTF1, DLAT, SDHAF1, XRCC4, APOBEC3G, CREG1, BTBD18, SLAMF6, NSDHL, BROX, GLRX, CCRL2, CYB5R5, RBIS, AMACR, RNASE4, CCP110, NHS, GALNT1, BAG4, GTF2H3, ELFN1, PLOD3, OGFRL1, POFUT4, CIP2A, ADSS2, SERPINB2, STK26, RABIF, CLCN3, TNFRSF10A, SPTLC1, BACE2, COL5A1, UBE2W, SLC25A24, PDZD11, MAP1A, PRUNE1, BCL10, ERCC6L, STX6, C15orf61, HNRNPH2, MED30, TCAP, PLAAT4, SLC30A1, SLC10A5, TIGD6, NREP, C1orf74, UBAC2, FLRT3, ANGPTL8, CELA2B, MTFP1, TMEM154, TFAP2E, DSC2, HLA-DRA, SDCBP2, PEBP4, CYRIB, GMDS, HLA-DMA, KLF5, ATAD5, GOLGA8B, CD82, SIRAL1, CFAP20, PSMD1, SELENOF, GBP4, MRO, TOR3A, MMP3, FBXO41, RPS6KA4, CELA2A, TGFBI, NUP62, PET117, CAND1, UCP2, DDI2, BLCAP, PECAM1, PAIP2B, CETN2, SC5D, SLFN12, CCT2, SLC39A9, IFNGR1, RCC2, TLDC2, LPA, SPG21, FBXO22, ATIC, FAM91A1, DSG2, SLC9A1, FUT2, COMMD8, SNAI3, THBS2, MAT2B, MRPL47, SQLE, NDC80, PTP4A2, CMTM3, PFDN1, PLAA, LRP10, RAB29, LACTB, PRDX3, S100A1, ARF4, ITGAV, SH3BP1, CD3G, PGBD4, TUBA1C, CTNND1, SNRPD1, CEL, THY1, PTGER2, SPIN2A, SLC52A3, MICOS10, APCS, ITM2B, PGD, FXYD5, MFHAS1, SOD1, LYRM4, PSMB8, DKK3, BACE1, S100A11, CSE1L, BBC3, TST, ATP13A3, CHST14, MYH6, GPN1, GRB14, PBDC1, TRIM14, ERVMER34-1, HK1, GNB1, H3C11, TAP2, SLC67A2, EGLN2, ATP7A, GDPGP1, LAGE3, TFPT, NRIP2, RPS27L, RSPH1, GAR1, LIPG, PPDPF, MANEA, TMEM182, TSPAN5, RMND5A, TLR7, CDHR3, PIK3C2B, HYCC2, COQ6, INSIG2, ACOT1, DNASE2, VBP1, DOK4, PLAAT5, KITLG, SPPL2A, TMEM87B, NAGS, SLC25A10, SPTLC2, CD160, CEPT1, TSSK3, PIN4, SYT6, SSC4D, ZNF524, MBOAT2, ARPC3, BBS10, ENTPD1, C3AR1, MACC1, LSM11, IFI6, SNRPF, POLR2G, IRF2BP1, CTSD, SNX24, TMEM14C, FAM184B, GGCT, RER1, NRG4, CLN5, CYBB, COL12A1, POF1B, TRAM1, PSMB7, ZNF770, ATP6V1C1, CHMP4B, PRR5, RRAGC, RWDD2B, APOL2, TMEM238, CHCHD2, PTGFRN, FDXACB1, HLA-DQA1, DOP1B, CDIPT, MAPK3, BAX, PIGM, ADISSP, NAT1, ENTREP3, LRATD1, DRAM1, PTPN22, ENDOD1, ST14, TAS2R4, XIAP, RIPK3, CCN4, C2orf15, HSPA1L, PRMT6, MAP1S, RAG1, SCD, IFNAR1, VPS18, MIF4GD, XKR9, TLR5, TMEM170A, IMMP1L, YIF1B, OVCA2, TM9SF3, APOBEC3C, DZIP3, REEP4, TRAPPC6A, PIM2, PEX19, PSAP, RPN1, SUGT1, EXOSC5, MRPS24, SEL1L3, RBKS, RAB37, FKBP1B, PSME3, STC2, ERBB3, CHP1, ETFB, CASP7, FEM1B, BORA, ST3GAL2, YWHAB, TRIM34, DHCR24, RAB2A, CDS2, FAM110A, SLC9A6, PLPPR4, CDCP1, GJC3, PLD3, RRM1, ARL2, SRP9, GPNMB, CDK2AP1, PPIA, PTPRG, ARPC5L, MAGOH, HMGA1, PAQR4, MTERF1, CFB, POLR2K, SUMO1, LY75-CD302, TRIM59, FGFBP3, COL5A2, MS4A6A, CAPN6, MDH2, ACE, YIF1A, SLC37A1, SCIMP, RAD21, SPSB2, YWHAH, PLA2R1, UBE2I, TGIF2, ZFP91, MPZL3, KLHDC8B, DND1, PLAAT3, MCF2L2, PNLIPRP2, ASPM, CDH12, PTPRJ, GGPS1, OSBPL10, CSTB, AKR1C2, SNX6, ANXA5, JKAMP, RFC5, B2M, RTRAF, NAXE, SERTAD3, BCL11B, ZMAT3, MACIR, PSME2, CDT1, TIGD5, FBXO48, PARP9, CAPN14, ANKRD30B, APP, TP53RK, PLEK2, SOWAHC, TPSB2, SELENOI, MRPL4, AP2S1, SALL1, RNF186, CD6, APH1A, TMEM9, KPNA2, EDN2, DYNLL1, TMEM86A, SFR1, GHITM, TMEM186, DECR1, MYCL, NIPA2, MAZ, SFT2D3, PTK7, MORN4, CDH1, ABCA4, OXSM, ACVR1, CD2AP, TPK1, CLIC1, TM2D2, CNOT8, TCEAL1, TIAM2, MAN2B1, ERAP2, ZNF703, MCM2, TSSK4, UBL7, MMS22L, SGPL1, CISD1, PFN1, SLC4A11, TMEM106B, GMNN, GLMN, SLC27A6, TENM4, CDCA8, PCDH1, ITFG1, LGALS3BP, TSPAN1, GNG12, AMY1A, NCK1, C19orf33, CD59, PSENEN, MEX3B, FUCA2, TOMM40, DCBLD1, LY86, MARCKSL1, ADAMTS16, LTAP1, BCL2L1, RHPN2, TM9SF2, PALB2, LCMT2, COX4I1, TRIB2, RNF103-CHMP3, PSMA7, ZDHHC13, UQCRFS1, ENO1, CCL28, LPAR6, GUCA1C, CCNB1IP1, SLC39A10, SLC39A4, LTBP2, FADD, COPG2, CAB39, DOHH, MYL12A, GOLGA8A, SLC66A3, NAA20, GATM, YTHDF2, PSMA5, RFK, SDS, SLC16A10, TMUB1, SLIRP, ACOT8, VDAC1, VSIG4, MPZL2, SLC37A2, FUCA1, TPBG, TMC6, UEVLD, FMN1, SCYL2, CLEC5A, ZFYVE21, SNX12, GFM1, PPT1, SLFN13, CHMP4C, KLHL6, RMDN1, ACTB, NAA30, MIF, DHX9, FZD1, LAMTOR2, TMEM165, F11R, THOC3, FAM3D, RNASE6, SMC2, ARRDC2, IGSF3, VKORC1L1, PPA1, ARL4A, GPR137, PCYOX1, C10orf71, TES, NAAA, PIH1D2, TSC22D1, ATP12A, APOL6, CTRB2, RAB5B, CSTF2, ERMP1, PHF5A, GPD2, PANK3, EPB41L1, OSGIN2, PAM, TMPPE, NIBAN2, TNFRSF14, SLC44A1, PHLDA2, GTF2A2, BLOC1S1, PCGF6, DGKI, CCDC28B, HIGD1A, MARVELD1, DERL1, UBE2S, PDE12, FAM151B, LIAS, MCU, SLC44A4, ZBTB3, ATP5PF, ATP5IF1, LY6E, CSMD3, PSMD10, NDUFA12, RAI14, FKBPL, CD63, PSMD8, KCNT1, SNRPD2, SPPL3, FDXR, CHAD, ADAM9, SCGB2A1, CMC1, ITGA4, NAGA, TASL, PCNX2, CCNQ, FCGRT, ITGB1, PSMA3, OBI1, CTSO, ADAMDEC1, LPAR2, ATP1B1, FAM216A, ZBTB33, OCIAD1, WWP1, MT1G, FAM162B, CD9, ERBIN, FAM8A1, LDHA, CALHM5, NPY1R, APEX2, RFX5, CDH15, PSMB2, H2BC12, SMPDL3A, EXOC3L2, ZNF311, CD37, ZNF217, SPC25, NECTIN4, POU2F2, CD68, SUSD4, TBC1D2, MFSD6, PRR5L, PSMB9, IGFBP5, THSD4, DMAC1, SCARB1, CDH3, DDX60, TMEM179B, PLEKHN1, ADORA2B, HKDC1, PRSS23, LRATD2, CD33, NMI, CEACAM21, ANGPTL2, PIK3R6, CBLC, DPP4, GP2, HACD2, BRIP1, VOPP1, SUPT4H1, C1orf210, SLC8A2, BMP3, FOLR1, ADGRF4, ARL4C, CCDC71, GPR107, GLRX2, ATP5F1B, ERAP1, SHOC1, C11orf68, TUBA1A, CCDC167, ABHD3, PIGT, OAS3, TNXB, FKBP1A, DAD1, ANXA2, GNB4, REEP3, CYBA, TESMIN, IKBIP, RTN4R, ATP2C1, PDCD10, SULF1, NHLRC1, TMBIM1, STK17A, ATP5MK, SOCS5, ALG6, SLC38A3, RIOK3, DHRS1, MR1, ALOX5AP, LMBRD1, BOK, TBXAS1, RBX1, SRI, AIDA, SNRPD3, CD248, DYNLT3, F2RL2, NDUFB3, TMEM141, NIPSNAP3A, OXCT1, CMTM6, FSCN1, EHD2, MYH7, TIMP1, GPC5, SAMM50, NHP2, MOB1A, TMEM109, SSC5D, HINT1, OPN1SW, FKBP9, DOCK11, BLOC1S2, LY75, ACBD7, SCP2, BRCA2, GLI1, SYCN, GALM, POU2AF3, ABITRAM, RPGRIP1, SUV39H1, TRIM21, AGPS, TMEM203, MON1A, PIK3R2, TMSB10, SLC35B2, SLC44A2, POLD4, ASAH1, NWD2, SLC35F2, XPO1, APEX1, HSD17B2, EPSTI1, PRSS8, LAPTM5, MBTPS2, DNAJC15, MMP14, CPT2, S100A10, FAAP24, XXYLT1, MPLKIP, TACSTD2, AGRN, CLEC11A, CAPNS1, RTN2, ELOVL6, PRPF19, TMEM219, BBS12, OTOA, PRSS36, COX11, SLITRK6, ATP13A5, PHEX, ACTR6, GZMH, ZSCAN10, LAD1, TMEM222, VTA1, MTMR11, CELSR3, SMG8, CIDEC, PARP4, TMEM267, CCDC51, EFHC2, ELOC, NPAT, PAFAH1B3, TP53I13, SQOR, ABHD17C, MOCOS, CTSA, DTX3L, PLGRKT, MVP, CD226, IGIP, TMEM17, H1-3, FCRL6, NPC1, APLP2, SLC35B3, CLDN4, TAF13, LIMA1, NTM, RHOC, VMA22, TGFA, LAT2, HLA-DPA1, ADGRG5, CALML4, APEH, NEK10, ITGB7, PTRHD1, IFIT3, SHISA5, PON2, TNIK, CPM, BCAP29, CCNF, CBR1, HLA-A, CCNY, PCDHAC2, DOK2, BLVRB, SETD9, TRIM13, SPTSSB, PSAT1, MICU1, EFNB1, SET, GNPTAB, COPZ1, GEMIN7, MYB, TMEM14A, CABP4, SAMD9L, ADH5, CLRN3, SEPTIN9, GNS, MIA2, PGK1, MIPEP, LACTB2, HINT3, BOLA2, RPUSD2, AGT, ASNSD1, TMEM102, F2R, SLC75A1, NDUFA7, RAB12, SLC30A7, PGAM4, HLA-DOA, SLC31A1, BPGM, NOP10, HELLS, CTSS, GPHA2, KLK1, CDK5, SPATA17, CCDC148, TSPAN18, SPRED1, TMEM9B, CD74, GNAI1, PTS, ANXA4, C1QC, CUTA, CISD2, TMEM45B, INAVA, SLC35A4, SDHB, GPX1, TMEM135, NME6, ERI1, PTBP3, MRPL17, FBXO8, IQGAP1, SLC25A16, GM2A, TUBB3, RHOA, PAFAH1B2, SPA17, INPP5F, RPS6KA3, RAC1, TRIM58, CFAP418, SEMA4B, P2RY2, PSME1, CDKN2B, REG1A, VPS35, TMTC3, CMC2, SLC67A1, SNAPIN, CMTR2, NOTUM, CLEC2B, WNK2, SGIP1, ARHGAP1, SEMA3C, SORD, RPA3, HPS3, ARL2BP, CD58, H3C8, CHTF8, H4C11, DGUOK, TMEM123, SLITRK1, OXLD1, MZT1, GALE, ERH, CHRNB3, MED31, LPCAT4, PRAF2, ATP8B4, PPP2R3C, CXADR, CHKB, SACK1H, PGRMC1, AKR1A1, TMEM248, PPA2, HLA-C, IDH1, RADX, CDH11, RUNX2, MRPS12, TXNDC12, PI4K2B, CYB561D2, LRCH1, PNLIP, SGCB, ELOVL1, EFCAB10, PROS1, TSC2, FBP1, CENPW, PSMD14, PHOSPHO2, BBLN, YIPF6, WDR83OS, CDKL1, FAM161B, PDP1, METTL5, WASHC5, DHRS3, CKS1B, CSF1R, IFI30, C18orf54, H4C12, HENMT1, DARS2, NUP37, ATL1, SPRN, POT1, SLC46A3, GNG5, ZNF786, APOA1, CUX2, ECT2, SPDL1, TRIM16, HMX3, POTEF, CCDC110, NDRG3, HNRNPK, COX7C, CTSZ, ATP6V0E1, CD5, GNPDA1, RTN3, KCTD21, PFDN6, PDPN, CNPPD1, MAL2, OAS2, EFNA4, TPP1, SORL1, CTSH, B3GALT6, CYP51A1, PEX39, PPP1CB, EMC6, ZNF575, APOE, RGS10, KIFC1, TCTA, FHL3, CASK, TMTC2, ADAMTSL5, CXCL16, PRKCI, DBF4, KANK4, WDR12, CD300LF, SLC29A3, EMILIN3, LEPROTL1, MTPN, KIFBP, DUSP23, VIL1, COCH, FGL1, SMAGP, TMEM33, IRAK1, SLC35A5, DNAAF19, HDIP1, TBCA, CCT6A, YPEL2, DOLPP1, TRUB2, SLC35A2, TIMM17A, COMT, RNF113A, CD72, MYL12B, CHEK2, A2M, TLNRD1, HYAL2, TAF1B, GRN, PTPA, SDF2, HASPIN, TPRG1L, EFCAB14, TMEM184C, KDELR2, ELOB, GMFB, SSBP1, SP5, CKAP2, RC3H2, CHIC2, NQO1, TIMM17B, DENND1C, SLC9D1, GOT2, ACTL6A, ARHGEF35, MAGOHB, ALAS1, LNPK, BOLA1, TMEM128, ZBED11, SOX4, ALG3, MYPN, CDC123, MICOS10-NBL1, LACC1, GLCE, TRUB1, STON2, FUT6, EFCAB5, NANP, CDC42EP5, SCARB2, ZNRF1, TWF1, UGT1A6, HSD17B11, PTPN12, STOML1, MRPL14

Column: pone.0281182.s015.xlsx-p_0_05_1_FPR_Log2_5-Unnamed_0
Genes (173): NKG7, ADAMDEC1, CDH3, ADGRF4, IGFLR1, AQP8, HDIP1, SLC39A4, S100A14, TMEM45B, RNF103-CHMP3, LIPG, SCD, SERPINI2, PHLDA2, BMAL2, HOPX, ANKS4B, VSIG2, UGT1A10, ASPM, GJB2, CPB1, NR1I3, TMEM154, AKR1B10, NQO1, OR2A7, CTRC, PTGER2, CELA3A, SPTSSB, FXYD3, GPHA2, GPBAR1, RAD51AP1, PNMA2, CELA2A, COL10A1, FKBP1A, IDI2, KLK5, SPATA12, EVPLL, F2R, ZG16, CUZD1, SLAMF8, C19orf33, TNFRSF11B, CLPS, ARHGAP19, ADAMTSL5, HLA-DQB1, GUCA1C, CCL22, CELA3B, SGPP2, CENPE, MMP11, MCF2L2, UGT1A6, PDIA2, SLAMF7, CD180, SYCN, TMEFF2, PRR16, AMY2B, GPR160, NELL2, CEACAM6, OTOA, KLHL6, PET117, PDPN, LRRC15, RGPD1, PLA2G1B, CRACD, PARPBP, SLC44A4, FBXW12, CEL, NOTUM, COL24A1, GLIPR1L2, ELOVL6, CHST4, AFM, SGIP1, CLRN3, FAM3D, C4BPB, GAP43, BLM, MDK, CCL20, RNASE6, ATP12A, TREM2, FGL1, CD33, CTHRC1, CCNA2, ABRACL, MALL, SLC37A2, MISP, ALB, B3GNT3, POTEC, CD96, SLCO5A1, KNL1, ETV7, LHFPL5, NUDT1, SLC22A31, LGALS4, CPA1, KCNN4, CHKB, SLC27A6, HAUS8, FANCB, UBD, ARSI, CTRB1, ANGPTL3, PIANP, MMP3, GAL3ST4, SDS, TSPAN1, SLITRK1, SLITRK6, SLC12A2, CABP4, TMC5, CTRL, PARP15, AMY1A, CDCA8, PNLIPRP2, CPA2, TMEM72, CRP, GP2, TLR7, CSMD3, CELA2B, SLPI, PRSS2, PRSS3, CLPSL1, PRR15, APCS, C10orf71, PPARG, SLC4A11, MYO7B, ERAP2, GPD1, COXFA4L3, TMPRSS6, STEAP1B, APOE, PNMA6A, RPP40, EGF, ALDH3A1, PNLIP

Column: pone.0281182.s009.docx-0-Gene_ID
Caption: from ISL2 and GDPD2 were also localized to the plasma membrane (Fig 2B and **S5 Table**)  Localization of theoretical proteins from genes identified to be significantly different in pancreatic tumor tissue as compared to non-tumor pancreatic tissue.(DOCX)  Click here for additional data file
Genes (23): S100P, MOGAT2, PITX1, TRIM29, UGT1A10, GDPD2, GALNT5, ISL2, CYP2S1, NEK2, AGR2, RBPJL, TSPAN1, SDR16C5, PDIA2, CLIC3, CSMD3, CDA, UGT1A6, H2AC25, POSTN, DRD1, SFN
